Gene lists read by software from the paper's tables and supplementary files (Rummagene). Names were converted to human gene symbols, whatever the organism studied; row order is not kept.

Genes (12): FLT3, PIK3CG, PIK3C2G, GAK, PIK3CB, DYRK2, TYK2, PI4KB, MKNK2, RIOK2, PIP4K2C, ANKK1
Column: fphar-12-664608.nxml--Target
Caption: sub-micromolar affinity (Kd<1 µM) was only seen with two PIKs (PIP4K2C, PI4KB) and GAK (**Table 4**)  Determination of the Kd for the interaction between phenazopyridine and eight selected kinasesRIOK2PIP4K2CPI4KBMKNK2GAKTYK2ANKK1DYRK2

Genes (8): TYK2, DYRK2, RIOK2, ANKK1, MKNK2, GAK, PIP4K2C, PI4KB
Column: fphar-12-664608.nxml--Kinase_name

Genes (343): ACVR1, IRAK4, ULK3, MARK2, EPHB1, FER, PRKX, TNK1, DAPK2, OSR1, TAOK2, MYLK4, HUNK, IKBKB, CDK17, HCK, ULK1, MST1R, DDR1, LIMK1, TGFBR1, MAP3K11, PIM1, STK16, SIK2, MAPK1, BMPR2, FGR, MAST1, VRK2, STK17A, PIP4K2C, MAK, CDK13, EPHA1, FES, EIF2AK1, CHUK, MAP2K4, AURKC, MAP3K13, PAK1, STK10, IRAK1, FGFR4, CSNK1G1, CDC42BPB, ACVRL1, BMX, RET, AXL, MST1, MAP4K5, NUAK2, TRPM6, LCK, MAP2K6, SRPK2, MINK1, MATK, SBK1, CAMKK2, MAP2K3, DDR2, MERTK, AURKB, CSNK2A1, CSK, PLK3, PTK2B, FYN, CDK18, MAP3K20, PDPK1, CSNK1A1L, RIPK1, EPHB2, TESK1, STK24, CDC42BPA, PHKG1, PDGFRA, DMPK, MAP4K4, RIPK2, LATS1, CDK8, FRK, TNK2, MAPKAPK2, PHKG2, FLT3, INSRR, TIE1, ACVR2B, KIT, NUAK1, CSNK2A2, CDK5, NEK5, CSNK1E, ERBB2, PRKCD, MAP3K5, STK39, PI4KB, COQ8B, CLK3, PAK2, MARK4, STK11, PIK3C2B, KDR, NTRK3, ROCK2, TLK1, PTK2, STK25, MYLK2, EIF2AK2, CAMK1G, AKT2, MAP2K1, TBK1, DYRK1A, TEC, GRK4, PRKD1, NEK7, CAMK2B, ANKK1, BRSK2, EGFR, STK3, STK35, CSNK1G2, PIK3CD, ROCK1, PAK4, LIMK2, CDK11B, DSTYK, FGFR1, PIK3CG, PRKCH, MKNK2, PKMYT1, PRKCQ, NEK2, MARK3, GRK7, EPHB6, MAP2K7, BMPR1B, CILK1, PIM3, HIPK2, MAP2K5, TSSK1B, TEK, MAP3K3, ERBB4, SYK, CSNK1A1, PIP5K1C, SRPK3, CAMK2D, CDK15, LYN, NEK1, NEK6, SRC, NTRK1, MAPK15, PIK3CB, EPHB3, DCLK2, GSK3B, FLT1, MAPK8, CAMK1D, MAPK9, CSNK1D, GRK1, PLK1, STK33, ERN1, TNNI3K, ACVR1B, MTOR, NEK11, AKT1, SIK3, BRSK1, CDK2, GSK3A, STK32B, WEE2, CSNK1G3, DAPK3, HIPK4, CHEK2, PAK6, NIM1K, CAMK1, MAPK3, ROS1, FGFR2, STK36, MAPK7, TGFBR2, CLK4, MAPK10, NLK, PLK4, CIT, CHEK1, CDK14, BTK, ZAP70, GAK, WEE1, MUSK, BLK, EPHA4, CAMK4, CAMK2A, FGFR3, CDK7, MAP2K2, FLT4, DCLK3, NEK9, MYO3B, STK17B, EPHA8, CDK9, IGF1R, MELK, PIK3C2G, MAP4K3, PAK3, NTRK2, CDK3, PRKG1, STK26, DYRK1B, MAPKAPK5, CAMK2G, PKN2, MYO3A, MARK1, CSF1R, LTK, SGK3, TNIK, PRKD3, COQ8A, MAP3K15, IRAK3, LRRK2, MYLK, CDKL1, TAOK1, LATS2, PRKG2, ALK, ERBB3, MAP3K6, DYRK2, CDK11A, SLK, CAMKK1, ABL2, RIOK2, MAP3K10, PIP4K2B, PIP5K1A, PDGFRB, IKBKE, EPHA6, PIM2, ULK2, RIOK1, TLK2, CDKL3, NEK3, HIPK1, PRKCI, BRAF, SRPK1, STK32C, ACVR2A, MET, SNRK, MAP3K4, CDKL2, CLK2, MAP3K1, RIPK4, TAOK3, AKT3, EPHB4, PTK6, PRKCE, PLK2, BMP2K, RIOK3, PKN1, AAK1, TYRO3, EPHA7, MKNK1, TXK, MAP3K19, DCLK1, MAP4K1, HIPK3, CDKL5, RAF1, CDC42BPG, PIK3CA, AURKA, TTK, INSR, STK38L, STK32A, CLK1, EPHA3, MAP3K9, CDK16, BMPR1A, MAP4K2, MAP3K2, RPS6KB1, EPHA2, DAPK1, ITK, CASK, PAK5, NEK4, PRKD2, EPHA5
Column: Table4.XLSX-Sheet1-Unnamed_1
Caption: Click here for additional data file

Genes (185): MAP3K6, MAP2K7, IGF1R, PRKG1, STK26, TLK1, DYRK1B, PRKCA, STK10, FLT1, RPS6KA5, CDK5, PRKCI, PRKAR2A, PIM1, SRM, PRKG2, PIM2, RPS6KA4, CSNK1D, MAPK3, CSK, PRKCQ, MAPK9, CHUK, PDGFRB, MST1R, FES, PDPK1, FGFR2, MAP3K7, LATS2, CHEK2, RIPK1, LYN, HCK, MAP3K5, CAMK2B, MAP3K1, ATM, SGK3, AURKC, MAPK10, DAPK3, PAK5, KDR, CDK2, ZAP70, PRKDC, MAPKAPK3, DDR1, RET, ALK, PRKCE, PRKCG, ATR, KIT, CDK1, WEE1, NEK10, SCYL2, PBK, CSNK2A1, MTOR, YES1, CSNK2B, GSK3B, MAP3K14, ITK, FER, CDK7, GSK3A, CDKL1, PKD1, PTK2, FYN, PKM, SYK, MERTK, STK17A, NPR1, PKN1, CCND2, VRK1, ARAF, IRAK1, TGM2, DYRK1A, CAMK2G, CDK3, FGFR3, JAK3, SGK1, PTK6, CDK9, RPS6KA3, NEK2, STK11, RPS6KA2, JAK1, BRAF, TBK1, PAK1, PRKCZ, AURKB, IKBKG, IKBKE, TEX14, MAPKAPK2, RPS6KL1, RPS6KA1, GRK2, SRC, BTK, RAF1, CAMK4, TYK2, INSR, BLK, MAPK8, COQ8A, PAK2, EIF2AK2, IKBKB, MKNK2, SMG1, FGFR1, PDGFRA, ABL1, JAK2, RPS6KB1, STK3, MAP2K6, PRKCB, CAMK2A, EPHA3, CHEK1, BRSK2, PKMYT1, ROCK1, MAPK14, MKNK1, NEK6, MARK3, CDK10, PSKH1, PRKAA1, CDK20, FCGR3A, FGFR4, MAP2K4, PRKACA, PRKACB, TP53RK, PIM3, DYRK3, MAP2K2, PHKA1, PRKX, CDK4, CDK6, DAPK2, TYRO3, MAPK1, PRKCD, MAP2K1, MAP2K5, PLK3, TSSK4, BRSK1, ERBB2, AKT1, PDK1, PHKG2, EGFR, LATS1, NTRK2, LRRK2, TXK, AKT2, DAPK1, LCK, CAMKK1, EPHA4, NEK8
Column: Table3.XLSX-Sheet1-Unnamed_0
Caption: Click here for additional data file

Genes (186): PRRX2, SRC, CD247, BRCA1, GPSM2, TYRO3, EPHA8, YAP1, NTRK3, KCNA2, LMNB1, C1R, EPHA3, DCX, EPHA2, STAT4, MYB, EPHA7, NFKB1, CD79A, TLL2, LAT, CSF1R, MYCL, ERBB4, CDK5, MYO3B, ROR1, STAT1, FGFR1, FOXO3, HRH1, KIF11, CDK2, ADRB2, SEC63, KCNA6, ARAF, EPHB2, ZNF875, EPHA5, EFS, NEK2, CDK3, STMN2, AXL, JAK2, SCGN, PYGL, KCNA1, ITK, TOP2A, WEE2, FES, PTK2B, TEC, PLCG1, NR4A2, ATF2, KLF1, RASA1, INSR, TNNT1, PDPK1, MYCN, ERF, GYS2, RBL2, CREM, ADD2, TP53, AFF1, EPHB3, ATM, CBL, DDR1, CGB2, STMN1, NR4A1, ANXA1, IWS1, KIF2C, RAF1, MYC, KCNA3, GRIK2, FOXO4, ANXA2, IKBKB, EPHA4, PTK6, EPHA1, STK4, AKT1, STAT3, MAPT, CDK16, ZFP1, STAT6, H2BC12L, PPP2R1A, FXYD1, SCN7A, NCALD, RAB1A, ESR1, KRT8, FER, EGFR, NFKBIA, GPR6, EPB42, CDK1, KCNB1, MST1R, CENPA, WWTR1, CD27, CDK14, FRK, RAP1B, IGF1R, PTK2, EPHB1, HCK, MTOR, KIFAP3, RET, ATF7, NR4A3, VASP, CREB1, EPOR, MBP, DDR2, JAK1, PHF20, NTRK2, FYN, EPHB4, ERBB2, NTRK1, FGFR3, CFTR, NCF1, PECAM1, MET, ZAP70, TMBIM1, LMNB2, PLIN1, ALK, LCK, LYN, INSRR, MERTK, RB1, TLE2, STMN3, FHAD1, CDK17, FABP5, PLEC, LTK, STK3, NOS3, AUTS2, ROS1, ULK3, PRKDC, FABP7, KRT35, PDE5A, PLEK, CGB1, REL, ELK1, FGFR2, ADD1, RYR1, LMNA, STK36, CDK18, CDK7, BAD, AURKA
Column: Table3.XLSX-Sheet1-Unnamed_3
Caption: Click here for additional data file

Paper: PMC8371461
